Paper: PMC9262837
Source: Rummagene, which extracts columns of genes from supplementary tables. Genes are given as human symbols even where the study used another organism, and not in the table's order.

Column: mcr-21-0560_supplementary_table_s6_suppst6.xlsx-Top_10_genes_from_GSEA_plots-Supplemental_Table_S6_Top_10_genes_from_GSEA_analysis_using_Hallmarks_of_Cancer_genesets
Caption: Click here for additional data file
Genes (91): MCM5 ARHGAP29 LGALS3BP G0S2 SP110 HSPD1 SOX9 MSX1 POLQ SASS6 IMP4 IFIT3 B2M SAP30 PSMB9 PARP12 KCNJ8 MX1 CIDEA CD74 USP1 UTP20 KIF3C CXCL10 ALMS1 ABCE1 PPRC1 TTK ERH CASP8AP2 KNL1 GPR18 PCNA KIF11 PRP4K TFDP1 FLNB APP NUP98 JAG2 CIITA FGFR1 PLK4 GNL3 STAT1 UBE2L6 IRF7 SLCO2A1 MCM4 SCN1B PLEK2 PRKG2 GLO1 RGS16 PSMB8 ILF3 BUB1 IFI30 PDGFA CDK2 PGLYRP1 SLAMF7 HBEGF EXO1 IL7 ISG20 MYC IRF8 CD40 SPARCL1 IFITM3 SLC19A1 PARP14 TAP1 ISG15 CXCL9 WDR43 KNTC1 FLT4 CEP192 CSF1 SSH2 NRP1 GBP2 XPO1 CBX3 PGK1 FAM120A CPAP JAG1 IRF1
